Paper: PMC13623194
Source: Rummagene, which extracts columns of genes from supplementary tables. Genes are given as human symbols even where the study used another organism, and not in the table's order.

Column: v1.xml-Table_2-Gene
Genes (9): TAC1, MINAR1, NRP1, IRX1, CHRNB4, SYT6, CHRNA3, SYT9, KCNIP1

Column: v1.xml-Table_3-Gene
Genes (8): CALCR, LAMP5, MEIS2, GABRQ, NXPH4, SST, GAL, GPX3

Column: v1.xml-Table_4-Gene
Genes (9): UBAP1L, VSTM2L, TRAF3, LMO3, GPR26, FRMPD3, ELFN1, PDCD7, MDGA1

Column: mic-172-01778-s001.pdf-6-Gene
Genes (8): GAL, MEIS2, CALCR, GPX3, GABRQ, CYB561, LAMP5, NXPH4

Column: mic-172-01778-s001.pdf-9-Unnamed_0
Genes (6): LMO3, PDCD7, ELFN1, GPR26, FRMPD3, TRAF3
